Paper: PMC9086403
Gene lists read by software from the paper's tables and supplementary files (Rummagene). Names were converted to human gene symbols, whatever the organism studied; row order is not kept.

Column: fcell-10-854604.nxml--Symbol
Caption: related to the β-cell physiology in response to lipid metabolism (Chuang et al., 2008) (**Table 1**)  Physiological role of nuclear receptors in functional β cellsNR1A1NR1B1NR1B2NR1B3NR1C1NR1C2NR1C3NR1D1NR1D2NR1F1NR1F2NR1F3NR1H2NR1H3NR1H4NR1H5NR1I1NR1I2NR1I3NR2A1NR2A2NR2B1NR2B2NR2B3NR2C1NR2C2NR2E1NR2E3NR2F1NR2F2NR2F6NR3A1NR3A2NR3B1NR3B2NR3B3NR3C1NR3C2NR3C3NR3C4NR4A1NR4A2NR4A3NR5A1NR5A2NR6A1NR0B1NR0B2
Genes (47): AR, ESR1, ESR2, ESRRA, ESRRB, ESRRG, HNF4A, HNF4G, NR0B1, NR0B2, NR1D1, NR1D2, NR1H2, NR1H3, NR1H4, NR1I2, NR1I3, NR2C1, NR2C2, NR2E1, NR2E3, NR2F1, NR2F2, NR2F6, NR3C1, NR3C2, NR4A1, NR4A2, NR4A3, NR5A1, NR5A2, NR6A1, PGR, PPARA, PPARD, PPARG, RARA, RARB, RARG, RORA, RORB, RORC, RXRA, RXRB, RXRG, THRA, VDR
